Paper: PMC11634752 (part 1 of 2)
Gene lists read by software from the paper's tables and supplementary files (Rummagene). Names were converted to human gene symbols, whatever the organism studied; row order is not kept.

Column: Table1.xls-GSE57065_Day_1-Supplementary_Data_Sheet_S1_GSE57065_Day_1
Genes (2381): AASDHPPT, ABCB1, ABCC2, ABCE1, ABCF1, ABCG1, ABHD13, ABHD14B, ABHD15, ABHD2, ABHD5, ABLIM1, ABTB3, ACAP2, ACER3, ACOT13, ACOT4, ACP3, ACP5, ACSF2, ACSL1, ACSL3, ACSL4, ACSL5, ACSS1, ACTR10, ACTR1A, ACTR2, ACTR3, ACTR5, ACVR1, ACVR1B, ACVR2A, ACYP1, ADA, ADA2, ADAM17, ADAM28, ADAM9, ADAMTS2, ADAMTS3, ADARB1, ADCK2, ADCY9, ADGRE1, ADGRE3, ADGRG3, ADHFE1, ADK, ADM, ADO, ADORA2B, ADPRS, ADRB2, AFG3L2, AGAP1, AGFG1, AGO4, AGPAT2, AGPAT5, AGTPBP1, AGTRAP, AHSA1, AIG1, AIM2, AIRIM, AK1, AKAP11, AKAP19, AKAP7, AKR1B1, AKR1C3, AKT1, AKT3, ALDH18A1, ALDH1A1, ALDH5A1, ALDH9A1, ALDOC, ALG13, ALG14, ALG8, ALMS1, ALOX5AP, ALPK1, ALPL, AMIGO2, AMPD2, AMPH, ANAPC15, ANG, ANK3, ANKDD1A, ANKRD22, ANKRD36B, ANKRD46, ANKRD55, ANKRD9, ANKS1A, ANO10, ANOS1, ANPEP, ANXA1, ANXA2R, ANXA3, ANXA6, AP2A1, AP2B1, AP5B1, APBA2, APBB1, APBB1IP, APEX1, APH1A, APH1B, APMAP, APOBEC3B, APOBEC3C, APOL3, APOL6, APRT, AQP10, AQP3, AQP9, ARB2A, ARF4, ARFIP1, ARG1, ARHGAP17, ARHGAP18, ARHGAP24, ARHGAP32, ARHGEF18, ARHGEF3, ARK2C, ARL11, ARL14EP, ARL4A, ARL4C, ARL6IP5, ARL6IP6, ARLN, ARMC1, ARMCX2, ARPC2, ARPC3, ARPC5, ARRB1, ARRDC3, ARRDC4, ASAH1, ASCC2, ASCC3, ASF1A, ASGR2, ASPH, ASPM, ASPSCR1, ASTE1, ATF7IP2, ATG14, ATG16L1, ATG2A, ATIC, ATL3, ATP11B, ATP13A3, ATP1A1, ATP2B1, ATP2C2, ATP5F1C, ATP5ME, ATP5MG, ATP5MJ, ATP5MK, ATP5PB, ATP5PF, ATP6V0E1, ATP6V0E2, ATP6V1C1, ATP6V1D, ATP6V1E1, ATP8B4, ATP9A, ATPSCKMT, ATR, ATXN10, AURKA, AURKB, AUTS2, AZI2, AZU1, B3GNT2, B3GNT5, B3GNT8, B4GALT4, B4GALT5, B4GAT1, BACH2, BAD, BAG1, BAG3, BAG4, BAMBI, BANK1, BANP, BASP1, BATF, BAZ1A, BBS2, BBX, BCAP29, BCAT1, BCL11A, BCL11B, BCL2A1, BCL6, BCL9L, BCOR, BEX1, BEX2, BEX4, BEX5, BHLHA15, BIK, BIN1, BIRC3, BIRC6, BLCAP, BLK, BLM, BLNK, BLOC1S1, BLOC1S2, BMS1, BMX, BNIP2, BOD1, BPGM, BRD2, BRD4, BST1, BTBD10, BTN3A1, BTN3A2, BTN3A3, BUB1, BUB1B, BUB3, BUD23, C11orf71, C12orf57, C19orf12, C1D, C1GALT1C1, C1QA, C1QB, C1QC, C1RL, C1orf162, C22orf39, C2CD2, C2orf42, C2orf69, C2orf76, C3AR1, C4BPA, C6orf136, C8orf76, C9orf72, CA4, CAB39, CABIN1, CACNA2D3, CALHM2, CAMK2D, CAMK4, CAMP, CAMTA1, CAPG, CAPN15, CAPN2, CAPNS2, CAPZA1, CAPZA2, CARD11, CARD16, CARD6, CARM1, CARNMT1, CARNS1, CASD1, CASP2, CASP4, CASP5, CASS4, CBFA2T3, CBS, CBX7, CC2D2B, CCDC125, CCDC126, CCDC92, CCL5, CCNA1, CCNA2, CCNB1, CCNB2, CCNH, CCPG1, CCR3, CCR5, CCR6, CCR7, CCT4, CD160, CD163, CD177, CD19, CD1C, CD2, CD22, CD24, CD244, CD247, CD27, CD28, CD2AP, CD300LB, CD36, CD38, CD3D, CD3E, CD3G, CD4, CD5, CD52, CD55, CD58, CD59, CD69, CD7, CD72, CD79A, CD81, CD82, CD84, CD86, CD8A, CD96, CD99, CDA, CDADC1, CDC123, CDC20, CDC23, CDC25B, CDC42, CDC42EP3, CDC42SE1, CDC42SE2, CDC45, CDC50A, CDH26, CDK1, CDK14, CDK4, CDK5RAP2, CDKN1C, CDKN2C, CDKN2D, CDKN3, CEACAM1, CEACAM21, CEACAM4, CEACAM6, CEACAM8, CEBPA, CEBPD, CEBPE, CEL, CENPE, CENPW, CEP19, CEP55, CERT1, CETN2, CETP, CFAP20, CFL2, CFLAR, CGAS, CHCHD1, CHCHD10, CHD3, CHI3L2, CHIC2, CHMP5, CHMP7, CHP1, CHPT1, CHRAC1, CHST12, CHST13, CHST7, CHUK, CIB1, CIITA, CIRBP, CISD2, CISH, CKAP4, CKAP5, CKLF, CKS1B, CKS2, CLC, CLEC10A, CLEC12A, CLEC1B, CLEC2D, CLEC4A, CLEC4D, CLEC4E, CLEC5A, CLIC1, CLIC2, CLIC3, CLIC4, CLIC5, CLNS1A, CLOCK, CLSTN1, CLYBL, CMBL, CMPK2, CMTM2, CMTM6, CMTR1, CMTR2, CNEP1R1, CNIH4, CNNM3, CNTRL, COG1, COG2, COL17A1, COLQ, COMMD8, COPS5, COQ10A, COQ2, CORO2A, COTL1, COX11, COX20, COX7A2, COX7B, COXFA4, CPA3, CPD, CPEB4, CPNE3, CPVL, CR1, CR2, CREB5, CREG1, CRIP1, CRIPT, CRISP3, CRLS1, CRY1, CRYGS, CRYZ, CS, CSAD, CSF1R, CSF2RA, CSGALNACT1, CSGALNACT2, CST3, CST7, CSTA, CSTF2T, CTNNAL1, CTSA, CTSC, CTSD, CTSG, CTSK, CTSL, CTSO, CTSW, CUTA, CUTC, CX3CR1, CXCL8, CXCR3, CXCR4, CXCR5, CXCR6, CXXC5, CYB561A3, CYB5R4, CYBA, CYBB, CYBRD1, CYLD, CYP19A1, CYP1B1, CYP4V2, CYSTM1, CYTH4, CYYR1, DAAM2, DACH1, DARS1, DAZAP1, DBI, DBP, DCAF16, DCP2, DCPH1, DCTD, DDAH2, DDB1, DDHD2, DDIAS, DDX18, DDX20, DDX21, DDX24, DDX5, DDX56, DDX60, DEF8, DEFA4, DENND11, DENND2D, DENND3, DENND4C, DERA, DERL2, DET1, DEXI, DFFA, DFFB, DGAT2, DGKA, DHCR7, DHFR, DHRS13, DHRS3, DHRS7, DHRS7B, DHRS9, DHX57, DICER1, DIMT1, DIS3L, DLC1, DLD, DLGAP5, DLST, DMTN, DNAAF11, DNAJA2, DNAJA3, DNAJB2, DNAJC15, DNAJC3, DNAJC7, DNASE1L1, DNMT1, DNPEP, DNTTIP1, DOCK10, DOK2, DOK3, DPEP2, DPF2, DPH3, DPM1, DPP4, DPY19L3, DPY30, DRAM1, DROSHA, DSC1, DSC2, DTL, DUS4L, DUSP14, DUSP2, DUSP5, DUSP6, DYNLL2, DYNLT1, DYNLT5, DYRK2, DYSF, DZIP3, E2F3, E2F5, E2F8, EBF1, EBLN2, ECHDC2, ECHDC3, ECHS1, ECI2, ECT2, EDEM2, EEF2, EEIG1, EHMT2, EID2, EIF1AY, EIF2AK3, EIF3B, EIF3D, EIF3F, EIF3L, EIF4B, EIF4G1, EIF5B, ELANE, ELAPOR1, ELAVL1, ELMO1, ELMOD2, ELOC, ELP2, EMC2, EMD, EMILIN2, ENO2, ENOSF1, ENPP5, ENTPD1, ENTPD6, ENTPD7, ENTR1, ENY2, EOMES, EP300, EP400, EPAS1, EPC1, EPHA4, EPHX2, EPSTI1, ERG28, ERI1, ERLIN1, ERMP1, ERO1A, ERP29, ESYT1, ETF1, ETFA, ETFDH, ETNK1, ETS1, ETS2, EVI2A, EVL, EXOC2, EXOC6, EXOSC4, EXT1, EZR, F5, F8, FABP5, FAH, FAHD1, FAM110A, FAM110B, FAM117A, FAM117B, FAM168B, FAM169A, FAM171A1, FAM174A, FAM20A, FAM222B, FAM3C, FAM50B, FAN1, FAR1, FARSB, FASLG, FASTKD2, FBL, FBLN5, FBRSL1, FBXL16, FBXL5, FBXO21, FBXO30, FBXO32, FBXO38, FBXO6, FBXO7, FBXO9, FCAR, FCER1G, FCER2, FCGBP, FCGR1A, FCGR2A, FCMR, FCRL3, FCRLA, FEM1C, FES, FEZ1, FGD4, FGF13, FGFBP2, FGL2, FGR, FHIP1B, FHIT, FHL2, FIG4, FKBP15, FKBP5, FLOT1, FLOT2, FLT3, FLT3LG, FLVCR1, FMNL3, FNBP1, FNBP4, FNDC3A, FOLR3, FOXJ3, FOXK1, FOXM1, FOXN2, FOXO1, FOXP1, FPGT, FPR1, FPR2, FSTL1, FTO, FTSJ1, FUS, FXN, FXYD5, FYN, FYTTD1, G0S2, GABARAPL2, GABPB2, GADD45A, GALNS, GALNT12, GALNT14, GALNT2, GALNT3, GALNT6, GAPDH, GAR1, GARRE1, GAS7, GASK1B, GATA3, GBE1, GBP1, GBP3, GBP4, GBP5, GCA, GCC2, GCLM, GCN1, GCNA, GDE1, GEMIN4, GET1, GGA1, GGA2, GGH, GIGYF1, GIMAP1, GIMAP4, GIMAP7, GIPC1, GIT1, GJB6, GK, GLA, GLO1, GLOD4, GLRX, GLRX2, GLT1D1, GLTP, GM2A, GMFB, GMFG, GMNN, GNA15, GNAI3, GNB4, GNG10, GNG5, GNLY, GNPDA2, GNPNAT1, GNS, GOLGA1, GOLGA8A, GORASP2, GOT2, GP6, GP9, GPA33, GPAT3, GPATCH1, GPATCH8, GPBP1L1, GPCPD1, GPD1L, GPER1, GPN3, GPR141, GPR146, GPR155, GPR160, GPR174, GPR18, GPR183, GPR84, GPSM2, GRAMD1A, GRAMD1C, GRAMD2B, GRB10, GRN, GRPEL2, GSE1, GSKIP, GSPT1, GSPT2, GSR, GSTO1, GTF2H4, GTF3C2, GTPBP8, GTSE1, GUCD1, GUSB, GYG1, GYPB, GYPC, GZMA, GZMB, GZMH, GZMK, GZMM, H1-2, H1-6, H2AC17, H2AC8, H2AZ1, H2BC12, H2BC21, H2BC5, H2BC9, H3-3A, H3C8, H4C11, H4C4, H4C8, HABP4, HAT1, HBS1L, HCAR3, HCK, HCST, HDC, HDDC2, HEBP2, HEG1, HEPACAM2, HERC5, HGF, HHEX, HIBADH, HIC2, HIGD1A, HINT1, HIP1R, HIVEP2, HJURP, HK2, HK3, HMCES, HMG20A, HMGA1, HMGB2, HMGB3, HMGN3, HMGN4, HMMR, HMOX2, HNRNPA0, HNRNPA1, HNRNPA3, HNRNPR, HOMER3, HOXB2, HP, HPCAL4, HPD, HPGD, HPSE, HSD17B8, HSDL2, HSF2, HSH2D, HSP90AB1, HSPH1, HTATIP2, HVCN1, HYCC2, HYOU1, IARS1, ICAM2, ICE1, ICOS, ID3, IDH1, IDI1, IDNK, IER3, IER5, IFI44L, IFIT1, IFIT2, IFIT3, IFIT5, IFITM1, IFNGR1, IFT38, IGFBP3, IGFBP7, IGIP, IGSF6, IGSF8, IKBIP, IKBKB, IL10, IL10RA, IL10RB, IL12RB1, IL12RB2, IL17RA, IL18, IL18R1, IL18RAP, IL1R1, IL1R2, IL1RN, IL21R, IL27RA, IL2RB, IL32, IL4R, IL7R, ILF3, ILKAP, IMP3, IMPA2, IMPDH2, INPP4A, INPP5E, INPP5F, INSC, INTS9, IPO7, IRAG1, IRAK3, IRAK4, IRF1, IRF8, ISCA1, ISG15, ISG20, ISOC1, ITCH, ITGA2B, ITGA4, ITGA6, ITGA7, ITGB3, ITGB7, ITK, ITM2A, ITPKC, IWS1, JAK1, JAK2, JAKMIP2, JDP2, JUNB, JUP, KARS1, KAT7, KBTBD6, KBTBD7, KCNA3, KCNE1, KCNE3, KCNJ2, KCTD12, KCTD21, KDM1A, KDM2B, KDM5D, KDSR, KGD4, KHDC4, KHDRBS1, KIAA0319L, KIAA0930, KIAA1143, KICS2, KIF11, KIF14, KIF1B, KIF20A, KIF21A, KIF2C, KIF4A, KIF5B, KIFBP, KIR2DL1, KIR2DL5A, KIR2DS5, KISS1R, KIT, KLF12, KLF2, KLF5, KLF7, KLHDC10, KLHL2, KLHL8, KLRB1, KLRC3, KLRC4, KLRD1, KLRF1, KLRG1, KMT5A, KPNA2, KRABD4, KREMEN1, KRI1, KRT23, LACTB, LAGE3, LAIR1, LAMP3, LAMTOR1, LAMTOR2, LAMTOR3, LAMTOR5, LAS1L, LAT, LAT2, LAX1, LBH, LBR, LCK, LCMT2, LCN2, LDAH, LDHA, LDHB, LDLRAP1, LEF1, LENG8, LEPROTL1, LETMD1, LFNG, LGALS1, LGALS2, LGALS3BP, LGALSL, LGR6, LHFPL2, LHPP, LIG1, LIG3, LILRA3, LILRA4, LILRA5, LILRA6, LILRB3, LIMA1, LIME1, LIMK2, LIN7A, LIPT1, LIX1L, LMBR1, LNPK, LPAR5, LPCAT2, LPGAT1, LPIN1, LPIN2, LPXN, LRATD2, LRBA, LRFN3, LRG1, LRIG1, LRPAP1, LRPPRC, LRRC37A2, LRRC47, LRRC57, LRRFIP2, LRRN1, LRRN3, LSG1, LSM1, LSR, LSS, LTA, LTB4R, LTBP3, LTF, LY6E, LY75, LY86, LY9, LY96, LYPLA1, LYPLAL1, LYRM1, LYRM7, LYSMD2, LZTFL1, MAB21L3, MACF1, MACIR, MAD1L1, MAD2L1, MAD2L2, MAFG, MAGED1, MAGEE1, MAGEH1, MAK16, MAL, MALT1, MAML2, MAN1A1, MAN1C1, MANSC1, MAOA, MAP1LC3B, MAP3K14, MAP3K20, MAP3K4, MAP3K7CL, MAP3K8, MAP4K1, MAPK1, MAPK14, MAPK6, MAPRE1, MAPRE2, MARCHF8, MARCKSL1, MARCO, MARS2, MAT2B, MATK, MBTPS1, MCCC1, MCEMP1, MCM10, MCM3, MCMBP, MCTP1, MCTP2, MCU, MCUB, MEAF6, MEF2A, MEF2C, MEGF9, MELK, MEN1, MEOX1, MERTK, METAP1, METTL22, METTL8, METTL9, MFAP3, MFF, MFHAS1, MFSD1, MFSD6, MFSD8, MGAM, MGST1, MGST2, MICAL1, MICU1, MID1IP1, MIDEAS, MIDN, MILR1, MINDY2, MKNK1, MLKL, MLLT11, MMADHC, MME, MMP8, MMP9, MMRN1, MOGS, MORC2, MOV10, MPC2, MPEG1, MPHOSPH9, MPI, MPO, MPP7, MPRIP, MR1, MRPL13, MRPL22, MRPL33, MRPL36, MRPL47, MRPL51, MRPL9, MRPS18B, MRPS2, MRPS26, MRPS30, MRPS35, MRPS6, MRS2, MS4A1, MS4A3, MS4A4A, MS4A6A, MS4A7, MSANTD2, MSH2, MSL2, MSL3, MSMO1, MSRA, MSRB1, MSRB2, MTARC1, MTF1, MTFR2, MTHFD2, MTPAP, MTR, MTRFR, MTX1, MTX3, MX1, MXD3, MYC, MYCBP2, MYCL, MYL12B, MYL6, MYL6B, MYL9, MYOM2, MZB1, MZT2B, NAA25, NAA38, NAAA, NABP1, NAE1, NAGPA, NAIP, NAMPT, NANS, NAP1L2, NAPEPLD, NAPG, NARF, NARS2, NAT1, NAT10, NBPF1, NCAPG, NCBP2, NCF4, NCOA5, NCOR2, NCR3, NDC80, NDRG2, NDST2, NDUFA1, NDUFAF1, NDUFB3, NECAB1, NEDD4, NEDD4L, NEIL2, NEK2, NELFCD, NELL2, NFAT5, NFATC2IP, NFE2, NFIL3, NFKBIA, NFKBIZ, NFU1, NGLY1, NHS, NIBAN3, NIPSNAP3A, NKX3-1, NLRC3, NLRC4, NLRP12, NME1, NME8, NMI, NMT2, NOB1, NOC3L, NOD1, NOG, NOL11, NOL6, NONO, NOP10, NOP14, NOP2, NOP58, NOSIP, NPAT, NPC1, NPIPA1, NPL, NPTN, NQO2, NR1D2, NR2C1, NR3C2, NRN1, NRROS, NSG1, NSMCE3, NSUN2, NUB1, NUCB2, NUCKS1, NUCLEOLIN, NUDT16, NUDT9, NUP160, NUP205, NUP210, NUP214, NUP35, NUP43, NUP58, NUP62, NUP93, NUSAP1, NXT1, NXT2, OAS1, OAS2, OAS3, OAT, OCIAD2, ODC1, OFD1, OGFOD1, OIP5, OLAH, OLFM4, OLIG1, OLR1, OMA1, OPLAH, ORC5, ORM1, ORMDL2, ORMDL3, OSBPL3, OSBPL5, OSBPL9, OSCAR, OSTF1, OTULINL, OXCT1, OXNAD1, P2RX1, P2RX5, P2RY10, P2RY14, P2RY8, PADI2, PAFAH2, PAG1, PAICS, PAIP1, PALB2, PAM, PAN2, PANK4, PAPOLA, PAPSS1, PAQR8, PARP1, PARP11, PARP12, PARP14, PARP16, PARP9, PATZ1, PAXIP1, PBK, PBX4, PCED1A, PCED1B, PCGF5, PCID2, PCLAF, PCMT1, PCMTD2, PCNT, PCNX1, PCOLCE2, PCSK5, PCSK7, PCYOX1L, PCYT1A, PDCD10, PDCD4, PDE4A, PDE4B, PDE4D, PDE6H, PDGFC, PDGFD, PDSS1, PDZD8, PEA15, PEBP1, PECR, PELP1, PEX26, PFAS, PFKFB3, PFKP, PGAP3, PGK1, PGLYRP1, PGM1, PGM2, PGS1, PHACTR4, PHC1, PHC2, PHF1, PHF10, PHF21A, PHKA2, PHOSPHO2, PHTF1, PID1, PIGF, PIK3AP1, PIK3C2B, PIK3CB, PIK3IP1, PIP4P2, PIP5K1A, PITPNA, PIWIL4, PJA1, PKD2, PKIA, PKM, PLA2G4A, PLA2G7, PLAAT4, PLAC8, PLBD1, PLBD2, PLCG1, PLEKHA1, PLEKHB1, PLEKHF1, PLEKHO1, PLGRKT, PLIN3, PLOD1, PLOD2, PLP2, PLPP3, PLPP6, PLSCR1, PLVAP, PLXDC1, PLXNB2, PLXNC1, PMAIP1, PNPLA1, PNPT1, POC1B, POFUT4, POGK, POGLUT1, POLA1, POLB, POLE2, POLE4, POLR1C, POLRMT, POMP, POMZP3, POR, POU6F1, PPBP, PPDPF, PPFIBP2, PPM1K, PPM1M, PPP1CB, PPP1R12A, PPP1R13B, PPP1R16B, PPP1R2, PPP1R3D, PPP1R9B, PPP3CC, PPP4R2, PPRC1, PPTC7, PRAG1, PRC1, PRDX4, PREPL, PRF1, PRKACB, PRKCD, PRKCH, PRKCQ, PRKD2, PRKDC, PRKRA, PRKX, PRL, PRMT2IP, PRMT6, PROK2, PROS1, PRPF19, PRPF6, PRPF8, PRR12, PRR5, PRR5L, PRSS33, PRTN3, PRUNE1, PRXL2A, PSENEN, PSMA4, PSMB3, PSMB9, PSMC6, PSMD12, PSMD4, PSME1, PSPH, PSTPIP2, PTBP1, PTDSS1, PTEN, PTER, PTGDR, PTGDR2, PTGR1, PTGS2, PTMA, PTPN18, PTPN22, PTPN4, PTPRC, PTPRCAP, PTPRE, PTTG1, PURA, PUS1, PUS7, PVRIG, PWP1, PXK, PXYLP1, PYCARD, PYGL, PYGO2, PYHIN1, QDPR, QPCT, QSOX1, QSOX2, QTGAL, QTMAN, RAB10, RAB11FIP1, RAB11FIP3, RAB13, RAB18, RAB1A, RAB20, RAB22A, RAB27A, RAB31, RAB32, RAB37, RAB40B, RAB5C, RAB8B, RABAC1, RAD51AP1, RAE1, RALB, RALGAPA2, RALGDS, RANBP9, RANGRF, RAP1GAP, RAP2C, RAPGEF6, RASA3, RASAL3, RASGRP1, RASGRP3, RASSF1, RASSF5, RB1, RB1CC1, RBBP7, RBBP8, RBFA, RBM15B, RBM4, RBM43, RBM4B, RBPJ, RBX1, RCAN3, RCC2, RCSD1, RDH13, REEP5, RELA, REPS2, RETN, RETREG3, REV1, RFLNB, RFX5, RFX7, RGCC, RGL4, RGMB, RGS18, RHAG, RHD, RHOBTB3, RHOT1, RIC8B, RIGI, RIN3, RIOK3, RIOX1, RIPOR1, RIPOR3, RIT1, RLIG1, RLIM, RMDN1, RMDN3, RMI1, RNASE1, RNASE2, RNASE3, RNASE4, RNASEH1, RNASEH2B, RNF11, RNF125, RNF141, RNF144B, RNF146, RNF217, RNF220, RNF4, RNF44, RNF7, RNMT, RNPS1, ROCK1, ROGDI, ROMO1, ROPN1L, RORA, RP2, RPA1, RPAIN, RPL10A, RPL12, RPL14, RPL18, RPL19, RPL22L1, RPL23A, RPL26L1, RPL27A, RPL3, RPL36, RPRD2, RPS11, RPS16, RPS24, RPS27L, RPS4X, RPS4Y1, RPUSD2, RRAGD, RRAS2, RRM2, RRN3, RRP15, RRS1, RSAD1, RSAD2, RSBN1, RSPH9, RTCA, RTL6, RTN1, RTN3, RTN4, RTP4, RUNX3, RUVBL1, S100A11, S100A12, S100A6, S100A8, S100A9, S100P, S1PR1, SACS, SAE1, SAMD14, SAMD4A, SAMSN1, SAP30L, SAR1B, SARNP, SAT1, SATB1, SAV1, SBK1, SCAF4, SCAF8, SCAND1, SCAP, SCFD1, SCFD2, SCML1, SCML4, SCPEP1, SCRN1, SDAD1, SDF2, SDHAF3, SDR39U1, SEC14L1, SEC24A, SEC61G, SEH1L, SELENBP1, SELENOF, SELENOM, SELENOT, SELP, SEMA4A, SEMA4D, SEPHS1, SEPHS2, SEPTIN1, SEPTIN11, SEPTIN6, SEPTIN7, SEPTIN9, SERINC5, SERPINA1, SERPINB1, SERPINB10, SERPINB2, SERPINF1, SERPING1, SERTAD2, SESTD1, SETBP1, SETX, SF3A1, SF3A2, SF3A3, SF3B3, SFMBT2, SFXN1, SFXN3, SGK1, SGMS2, SGO2, SGTB, SH2B3, SH2D1A, SH2D1B, SH2D2A, SH2D3A, SH3BGRL, SH3GLB1, SHCBP1, SHKBP1, SHOC1, SHPRH, SHQ1, SIAH2, SIDT1, SIGIRR, SIGLEC16, SIGLEC5, SIGLEC8, SIGLEC9, SIGMAR1, SIK1, SIMC1, SIN3A, SIN3B, SIPA1L1, SIPA1L2, SIPA1L3, SIRPA, SIRPD, SIRPG, SIRT5, SIT1, SKAP1, SLA, SLAIN1, SLAMF1, SLAMF6, SLC11A1, SLC16A10, SLC16A5, SLC16A6, SLC18B1, SLC20A1, SLC22A15, SLC22A16, SLC22A4, SLC25A15, SLC25A36, SLC25A37, SLC25A38, SLC25A39, SLC25A40, SLC25A45, SLC26A2, SLC26A8, SLC2A3, SLC2A4RG, SLC2A5, SLC31A1, SLC31A2, SLC35A1, SLC35A5, SLC35B3, SLC37A1, SLC37A3, SLC38A1, SLC38A2, SLC38A5, SLC39A10, SLC40A1, SLC41A1, SLC45A3, SLC46A2, SLC49A4, SLC4A1, SLC51A, SLC68A1, SLC6A8, SLC8A1, SLC9A8, SLC9D1, SLCO3A1, SLCO4A1, SLF2, SLFN12, SLFN5, SLIRP, SLPI, SMAD7, SMAGP, SMARCA2, SMARCAD1, SMARCD3, SMIM3, SMPD3, SMS, SMYD2, SNCA, SNPH, SNRNP200, SNRNP48, SNRPG, SNU13, SNX14, SNX3, SNX5, SOCS2, SOCS3, SON, SORT1, SOS2, SOX12, SOX8, SP140, SPC25, SPCS3, SPI1, SPIB, SPINT1, SPMIP4, SPOCK2, SPPL2A, SPTAN1, SPTLC2, SPTSSA, SQOR, SRA1, SRGN, SRP19, SRP72, SRPK1, SRPRB, SRSF11, SRSF5, SRSF7, SRSF8, SSBP3, SSBP4, SSH2, SSRP1, ST13, ST3GAL1, ST3GAL5, ST3GAL6, ST6GAL1, ST6GALNAC3, ST6GALNAC4, ST6GALNAC6, STAT1, STAT4, STAT5B, STIM2, STIMATE, STK17B, STK3, STK39, STOM, STRADB, STRBP, STS, STX11, STX3, STXBP3, STXBP5, SUB1, SUCLG2, SUCNR1, SULF2, SULT1B1, SUN2, SUPT16H, SYCP2, SYTL2, SZRD1, TAF12, TAF15, TAFA1, TAGAP, TAP2, TAPBPL, TARBP1, TARS3, TASL, TASP1, TBC1D4, TBC1D9, TBCA, TBX21, TBXAS1, TC2N, TCAIM, TCEA2, TCEA3, TCERG1, TCF20, TCF7, TCL1A, TCN1, TCN2, TCOF1, TCTN3, TDP1, TDRD9, TECPR2, TENT4A, TEX2, TFF3, TGFB1I1, TGFBI, TGFBR3, TGIF1, TGIF2, TGM3, THAP12, THEMIS, THOC1, THOC7, THUMPD1, TIAM1, TIFA, TIGIT, TIMM22, TIMM8B, TIMP1, TIMP2, TIPARP, TIPE1, TIPE3, TK1, TK2, TKTL1, TLCD4, TLE5, TLR1, TLR2, TLR4, TLR5, TLR6, TLR7, TLR8, TM6SF1, TMC6, TMC8, TMCC1, TMEM109, TMEM116, TMEM120A, TMEM14A, TMEM154, TMEM161B, TMEM165, TMEM167A, TMEM169, TMEM181, TMEM185B, TMEM203, TMEM204, TMEM208, TMEM243, TMEM245, TMEM256, TMEM260, TMEM263, TMEM267, TMEM268, TMEM33, TMEM39B, TMEM41A, TMEM42, TMEM45A, TMEM59, TMEM91, TMLHE, TMOD3, TMT1B, TMX1, TMX2, TMX4, TNFAIP6, TNFRSF25, TNFSF10, TNIK, TOGARAM1, TOMM20, TOP2A, TOR4A, TOX, TP53, TP53I3, TPD52, TPK1, TPPP3, TPST1, TPST2, TPX2, TRABD, TRAF3IP3, TRANK1, TRAPPC5, TRAPPC6A, TRAT1, TREML1, TRIB1, TRIB2, TRIM14, TRIM28, TRIM32, TRIM33, TRIM35, TRIM68, TRIP13, TRIP4, TRIT1, TRMT11, TRMT13, TRMT61B, TROAP, TRPS1, TRRAP, TSEN15, TSHZ1, TSHZ3, TSLIG1, TSPAN13, TSPAN18, TSPAN2, TSPAN5, TSPO, TSPOAP1, TSPYL5, TTC16, TTC19, TTC27, TTC31, TTC32, TTC39B, TTC39C, TTK, TTYH2, TUBB2A, TUBGCP5, TULP4, TWF1, TXK, TXLNG, TXN, TXNDC17, TYMS, TYW1, UBA3, UBAP2, UBASH3A, UBE2C, UBE2D1, UBE2E2, UBE2F, UBE2G2, UBE2J1, UBE2L6, UBE2Q2, UBL5, UBP1, UBTF, UBXN2A, UCKL1, UCP2, UFD1, UFM1, UGCG, UGP2, UHRF1, UHRF2, ULK3, UNG, UPB1, UPF3A, UPP1, UPRT, UQCC1, UQCR11, UQCRQ, UROD, USB1, USP10, USP11, USP13, USP14, USP20, USP32, UTP25, UTP4, UXS1, VAMP5, VAMP7, VAPA, VAV3, VCAN, VCPKMT, VEGFA, VIM, VIPR1, VMA21, VMA22, VMP1, VNN1, VNN2, VPREB3, VPS13C, VPS25, VPS36, VPS51, VPS54, VPS8, VPS9D1, VSIG4, VSIR, VSTM1, VWCE, WARS1, WASHC3, WASHC4, WBP11, WBP4, WDFY3, WDR35, WDR36, WDR46, WDR54, WDR75, WDR82, WFDC1, WHAMM, WIPI1, WNK1, WSB1, XAF1, XK, XPC, XRCC2, XRN1, XYLT1, YIPF1, YIPF4, YIPF6, YOD1, YPEL1, YTHDC1, ZAP70, ZBED11, ZBTB16, ZBTB2, ZBTB20, ZBTB25, ZBTB39, ZBTB4, ZBTB5, ZBTB9, ZCCHC14, ZCCHC2, ZDHHC13, ZDHHC19, ZDHHC20, ZDHHC23, ZDHHC3, ZDHHC8, ZEB2, ZFP1, ZFP3, ZFP64, ZFP82, ZFP90, ZFYVE16, ZHX2, ZKSCAN7, ZMIZ1, ZMPSTE24, ZNF106, ZNF121, ZNF14, ZNF146, ZNF202, ZNF22, ZNF230, ZNF254, ZNF256, ZNF26, ZNF260, ZNF266, ZNF268, ZNF274, ZNF275, ZNF286A, ZNF3, ZNF30, ZNF304, ZNF32, ZNF320, ZNF324, ZNF329, ZNF331, ZNF337, ZNF354A, ZNF366, ZNF385A, ZNF395, ZNF419, ZNF420, ZNF438, ZNF439, ZNF516, ZNF529, ZNF540, ZNF548, ZNF551, ZNF559, ZNF585B, ZNF600, ZNF608, ZNF664, ZNF689, ZNF721, ZNF75A, ZNF766, ZNF827, ZNF83, ZNF831, ZNHIT1, ZNHIT6, ZSCAN18, ZWINT, ZXDA, ZZZ3
